Gene lists read by software from the paper's tables and supplementary files (Rummagene). Names were converted to human gene symbols, whatever the organism studied; row order is not kept.

Genes (5): APC, B3GAT1, CCR6, CD38, ENTPD1
Column: 43657_2022_Article_92.nxml--Unnamed_6; 43657_2022_Article_92.pdf-5-638_nm
Caption: For deep immunophenotyping of human peripheral whole blood, we developed and validated six different **1**  Overview of the 6 panels for immunophenotyping of human whole blood450/45BV421CD14CD56CD127CD38CCR4CD27

Genes (6): CCR4, CD14, CD27, CD38, IL7R, NCAM1
Column: 43657_2022_Article_92.nxml--Unnamed_9; 43657_2022_Article_92.pdf-5-405_nm

Paper: PMC10260734
